Paper: PMC6594956
Gene lists read by software from the paper's tables and supplementary files (Rummagene). Names were converted to human gene symbols, whatever the organism studied; row order is not kept.

Column: 41467_2019_10844_MOESM9_ESM.xlsx-Supplementary_Table_7-Geneid
Caption: by DOT1Li in either SEM or RS4;11 cells (Fig. 6b, c and Supplementary Data **5**)  Supplementary Data 5
Genes (57): ADAM10 AKT3 ARID1B ASAP2 ASH2L BAZ2B BCL11A BCL2 BRD4 BTK CD109 CDK6 EGLN1 ELL2 EP300 EZH2 FLI1 FLT3 FOS FOXO3 GADD45A GNAI1 GNAQ HIVEP2 HMGA2 INPP5B INTS3 JMJD1C JUN LIPC LMO4 MBNL1 MEF2C MEIS1 MTCH1 MYB MYC OGT PARP1 PBX3 POFUT3 PROM1 PTMA PXDN RAD18 RUNX1 SKI SMYD2 SPI1 STIM2 SUPT3H SUZ12 TAPT1 TEAD4 TGFBR2 TRAM2 ZNRF1

Column: 41467_2019_10844_MOESM9_ESM.xlsx-Supplementary_Table_7-Capture_probe
Caption: by DOT1Li in either SEM or RS4;11 cells (Fig. 6b, c and Supplementary Data **5**)  Supplementary Data 5
Genes (47): ADAM10 AKT3 ASAP2 BCL11A BCL2 BRD4 BTK CD109 CDK6 EGLN1 ELL2 EP300 FLI1 FLT3 FOS FOXO3 GADD45A GNAI1 GNAQ HIVEP2 HMGA2 INPP5B JMJD1C JUN LIPC LMO4 MEF2C MEIS1 MSL3 MTCH1 MYB MYC PARP1 PBX3 POFUT3 PXDN RAD18 SKI SMYD2 SPI1 STIM2 SUPT3H SUZ12 TEAD4 TGFBR2 TRAM2 ZNRF1
